Gene lists read by software from the paper's tables and supplementary files (Rummagene). Names were converted to human gene symbols, whatever the organism studied; row order is not kept.

Genes (6): ALB, ATF6, ATG3, GAPDH, MAP1LC3A, TBP
Column: 12929_2024_1103_MOESM1_ESM.docx-2-Primer

Paper: PMC11752926
